Paper: PMC10897168
Gene lists read by software from the paper's tables and supplementary files (Rummagene). Names were converted to human gene symbols, whatever the organism studied; row order is not kept.

Column: 41398_2024_2829_MOESM2_ESM.docx-1-Gene
Genes (5): CNR1, CNR2, FAAH, MGLL, NAPEPLD
